Gene lists read by software from the paper's tables and supplementary files (Rummagene). Names were converted to human gene symbols, whatever the organism studied; row order is not kept.

Genes (11): ERBB3, PIK3CA, ERBB2, ARID1A, FGFR2, CDKN2A, NOTCH1, KRAS, TP53, EGFR, CDH1
Column: 41591_2025_3575_MOESM1_ESM.pdf-18-Gene

Paper: PMC12092258
